Paper: PMC9578473
Gene lists read by software from the paper's tables and supplementary files (Rummagene). Names were converted to human gene symbols, whatever the organism studied; row order is not kept.

Column: ijgm-15-7831.nxml--Gene_Symbol
Caption: of the peptide segment (Figure 2). Then, we grouped the DEPs for statistical comparison (**Table 3**)  Differential Expression of Peptides in Serum Exosomes of Patients with CHB, LC and HCC Before (AB Group) and After Surgery (AA Group)VWFSELENOPSERPIND1HpCRPFGASHBGTTRAPOA4SERPINC1 (GIG25)SERPINA3
Genes (9): SERPIND1, FGA, CRP, SERPINA3, APOA4, SHBG, VWF, SELENOP, TTR
